Paper: PMC12358489
Gene lists read by software from the paper's tables and supplementary files (Rummagene). Names were converted to human gene symbols, whatever the organism studied; row order is not kept.

Column: fimmu-16-1641651.nxml-Table_1-Gene
Genes (14): ALPI, ANPEP, CLDN2, F11R, GATA4, HES1, MUC5AC, OCLN, PTAFR, RNASE2, RNASE3, TNFRSF1A, TNFRSF1B, TRPV6
